Paper: PMC11925794
Source: Rummagene, which extracts columns of genes from supplementary tables. Genes are given as human symbols even where the study used another organism, and not in the table's order.

Column: Table1.docx-0-IFN-a
Genes (6): IL4, TNF, CRP, IL2, CXCL10, AGER
